Paper: PMC10908031
Source: Rummagene, which extracts columns of genes from supplementary tables. Genes are given as human symbols even where the study used another organism, and not in the table's order.

Column: 13148_2024_1649_MOESM1_ESM.docx-0-Gene
Genes (34): DRC4, TIGD2, TSPAN5, RNF10, INTS4, C16orf89, PBLD, TJP3, HOXC13, FAM20C, ADAMTS17, NOTO, TAFA1, PDE4D, ARHGAP23, PTPRU, PDGFRA, NOXA1, ITGA2, MYADM, ACSL1, HIVEP3, SNX29, JAKMIP1, IGF2BP1, EBF1, FREM1, TM9SF3, TAMALIN, RP9, TAFA4, MRGPRF, FYN, GDA

Column: 13148_2024_1649_MOESM1_ESM.docx-1-Gene
Genes (35): SNX29, LMX1B, EIF4E1B, GPR107, ATXN1, MUC4, TBC1D12, CYFIP2, JAK1, SFMBT1, MYO9B, NMNAT1, VGLL2, RNF10, KLC1, RAI14, TRAPPC9, TAFA4, CCDC110, PTPRM, GSK3B, SSH3, XPO6, IQSEC1, DCBLD2, ITPK1, FKBP5, FAM20B, RERE, WDR77, ELOVL5, STIM2, ECI2, CHLSN, CASP10
